Paper: PMC6312402 (part 1 of 14)
Source: Rummagene, which extracts columns of genes from supplementary tables. Genes are given as human symbols even where the study used another organism, and not in the table's order.

Column: elife-41460-supp2.xlsx-MMM_1-GeneID; elife-41460-supp2.xlsx-MMM_2-GeneID; elife-41460-supp1.xlsx-MMM_screen-MMM_SCREEN_DATA_DERIVED_FROM_EV_FRACTION_Fig_2B
Caption: in most cases more than 90% of bEXOmiRs were recovered upon EV fraction sequencing (**Supplementary file 2**)  Data from all sublibrary screens with bEXOmiR recovery rates
Genes (2287): PPP1R27, TAGLN, UTY, VPS52, LIPM, PFN4, PLA2G10, CHRDL2, BIN2, MYCBP, BCO2, TBC1D17, CCDC3, PDZK1, LSR, PALS2, MYBPC3, SLA2, DOCK3, RAB20, ACSM5, RUFY1, RPS27, BSN, RGS16, ARB2A, CCDC88A, RCN3, GRSF1, RANBP3, CHCHD4, RIMS4, RPL36A, WFS1, CYP27C1, PRPSAP1, SYNJ2BP, ATP5F1E, DOCK11, ZNF563, MRPL47, TNNT2, GOLGA8F, SDHAF3, COQ7, RPL10, SYNGR2, MRPS25, C10orf53, TPGS1, TEX35, SYT17, GPD2, C4BPA, FIBP, TEKT2, ZCCHC4, ACTN3, RBSN, THEM4, PLA2G4B, RAPGEF2, PRELID1, DCSTAMP, RASD2, TMEM33, SRC, TMTC1, CTTNBP2NL, RAB5A, ETFRF1, ARMC10, ASPNAT, SYT14, UTRN, ABHD10, KIF25, CSRP3, NAA25, FRMD8, UXS1, BBS1, ACTN2, CPSF4, HTD2, KIR3DL1, RAB11FIP3, SHBG, KAT8, NAXD, GNB4, SECISBP2, CPNE2, PDHX, KIF5A, CWH43, RBP2, STIM1, PEX5, VPS4B, NOC3L, TBL1XR1, MTFR1, PSD, CHPT1, FRMD4A, IPO8, PLGRKT, GNAL, RAB41, NAT8, TKT, PTGDS, GOLGA8A, IFI27, BCKDHB, NUP93, SMARCC1, ZNF692, DNAH10, TBCEL, ARL6, CDH3, NIPSNAP3B, NEFH, TMEM120A, CAPRIN2, CORO2B, ACAD9, QTRT2, HIGD2A, CABS1, SLC8A3, LMF2, GHDC, AGPAT3, MAP7, ORC2, CMC2, RIN1, CLSTN2, C2CD5, PLLP, MTRF1, UGT2B28, C14orf119, CPLX3, GOSR1, GATD3, PLA2G12B, FGF17, MRPL3, GNGT2, MTIF2, WIPF1, LORICRIN, RPL4, ZNF696, C3orf52, SNRPE, IBA57, MYOM1, SLC30A6, MTERF4, RBFA, SLC25A51, CDC42SE1, XYLT2, NECAP2, WNT2, RPUSD4, PAX9, CD320, TRIT1, PERP, EIF4G3, PARVG, FMNL3, CHMP4C, NIF3L1, MYOZ2, FUZ, PCK2, SLIT3, SEMA3A, DQX1, DMAC2L, GIMAP8, RASL11B, TMEM161A, POMGNT1, FCF1, MCTP1, SF3B1, REM1, CCDC51, SDCBP, ADSL, RABEP2, RPS15, ETFA, TMEM143, CEP170B, TYW1, ACSM3, HARS2, SMDT1, CYLC1, SYTL2, SAA4, RAB29, RPLP2, SDCBP2, SLC7A14, SH2B2, MYH1, FYB1, TIMCC, CH25H, YWHAB, RSU1, HRAS, SVIL, SGCZ, SLC27A4, GOLT1B, ALG3, TSGA10, ECHDC3, CPNE6, TMEM167B, PCDHGB6, COX18, BCAN, AMOTL2, MYG1, PET117, RGS14, SUPT6H, ALG10B, KIF27, TRMT2B, PTCD3, KPNB1, PLA2G2F, PUS7, REEP1, DAGLA, PLEKHH2, GPC6, MTRF1L, KRT10, HOOK3, CHCHD10, IQSEC2, TRPC1, MYL7, PON2, PLEKHH3, BPIFB2, ELMO1, RPUSD1, GOLGA6L2, ITSN2, EPCAM, ZNF236, SCARF1, RAPGEFL1, CCDC136, TDRD7, GORAB, SERPINA6, RAB32, DGLUCY, MAP6D1, MYO15A, DNER, FDX2, ABCC12, OCIAD1, SLC25A41, SRI, SAA2, THRSP, ARMS2, RPL39, FERMT1, CYP4F2, PARL, PDCD6IP, PLEKHG3, ACTR10, KRT86, PEX1, RPS14, ANKRD26, HEATR1, ARHGEF18, SHISA5, ABCB4, GNPAT, TMEM141, SLC2A4, SPP2, GPR141, ENPP7, LIPT2, IQCN, GCSAM, ZKSCAN1, FHOD1, ARPIN-AP3S2, RAP2B, ITPR3, KISS1, IMP3, RTRAF, BMS1, RAB21, TMEM109, SYT15, EZR, STX1A, SLCO2A1, ARPC5L, FAHD2B, PEX3, TRNT1, MRPS22, THBS4, CDK5RAP1, ACTL7B, CPSF1, FTMT, FMNL1, STX16, SURF4, KRT4, PITPNM2, ELAC2, MTFR2, RNASEH1, SERPINA4, ISCU, MCF2, MYH13, RASSF9, SLC35F5, TGFBRAP1, ASAH2, TMEM220, RAB8A, TRAPPC12, FRMD7, WLS, MYH6, MRPL24, NRAS, SGCA, PBRM1, KIF6, SEC62, CHD7, TMEM176A, VAPA, CYP4F12, RPL13, BTF3, RABEPK, RHEBL1, SNX16, AASDH, RFT1, TCHP, SLA, FHDC1, CREG2, SLC9A3, REEP6, SRP72, PURB, SELENON, SLC25A16, GPAT2, ARF5, MCOLN1, COA8, SLC35H1, ANKRD13C, CST6, FA2H, TOMM40, TMEM38B, IFT74, KIF21A, GOLGA8N, HEG1, HOXB9, NEFM, NIPSNAP1, TNXB, PCP2, PEX11A, SDR39U1, KRT19, DOCK6, TOMM7, CYB5D2, TFB1M, RAB5IF, TMEM223, GPAT3, PLEKHH1, EPB41L4B, KRT84, SRGAP3, LMOD2, RABL3, GOLGA8K, NUP205, APOL5, SMARCC2, LYRM7, PDE12, SELENBP1, NECTIN3, LGALS12, TEKT3, POU1F1, SLC25A23, ELOVL6, DIAPH3, MPC2, RGMB, ACOT11, MAIP1, RCBTB2, PCDHGC3, RAB22A, PRR5L, CD1B, UTS2R, NUDT5, GLYATL3, CNIH4, PLRG1, NUP155, AGR2, CYP7B1, CABP1, TSHZ3, TPD52, DOCK8, HLA-DQB2, HHAT, ADAP2, SPTBN2, DDX19B, SHROOM2, TMOD3, CNN2, RFNG, EXD3, UGT1A6, GATC, PBX4, MRS2, MTFP1, NIT2, RAB5B, RAB4A, RPS16, MTARC1, AGTRAP, MRPL18, CYLC2, PDLIM7, DAOA, HSH2D, SYT12, ELOVL5, MDN1, HMGN3, TM9SF3, PCBP3, MPPE1, UNC93B1, ACSS3, RAB19, EXOC1, KIF24, CD14, CLCN5, ATPAF1, PAGE2B, MTERF1, C9, EGFR, TMEM126A, EPB41L3, AGK, KLC2, PABPC4, EIF4A3, MRPS2, BCAR3, PIGG, RASL12, ARHGEF37, SHROOM1, NEB, GOLGA7, DROSHA, LIN7A, YBX2, GRB2, CDC42EP2, SLC50A1, DDX1, RMDN3, SOX10, S100A9, GNA15, RAB43, PLN, RPUSD3, NUCB1, RPS19, CHTF18, FGFRL1, PNPLA2, DAAM1, NUDT19, TJP2, PTCD2, ESPN, LYRM2, SSBP1, ADD2, NOA1, SDF2L1, IPO4, CNN1, VIL1, SGCE, SLC9B2, MYDGF, TMSB10, FGD2, TIMMDC1, NRF1, SLC66A2, SLC19A1, RPUSD2, KXD1, PEX11B, TMEM106C, TPST1, DNAL1, CTU1, MPV17L, SLC25A36, RAB24, ARHGAP24, EPB41L5, MFN1, DYNLT1, ARL15, PKP1, PIGF, TMED9, PXMP2, SLC25A3, MPZL2, UQCC5, SGCB, UCP1, PCYT2, ITGA2, KPNA3, CISD1, IPO7, NTS, C6orf136, XPO5, SAYSD1, RAB13, CD300E, ATP2A3, ATAD3A, L2HGDH, PARVA, OPA3, CYP7A1, IER3IP1, XRN2, TMX2, CCDC90B, MUCL1, MRPL9, GOLGA8J, KRT71, SORL1, TIAM2, KIAA2013, TRH, FRMPD2, EQTN, RAB40C, NLRP5, GOLGA6L4, KDM4E, SCO1, MYO1G, SLC44A1, ANXA10, ZNF202, EFNA5, GSDMC, COQ10B, PEX16, SVEP1, LMOD3, CHIC1, RSAD2, RPS18, MSRB2, ARHGEF5, HSD17B12, NXPE3, SMCP, RAB5C, SSX2IP, ECI1, BOLA3, VPS37B, KCNK12, MRPL19, S1PR4, PLA2G4C, DMAC2, LTV1, SLC35B3, STX10, VTA1, OC90, AGMAT, ESYT3, KRT39, CFAP91, GYPC, ACOT12, PNPT1, SOD3, ROMO1, SLC25A32, CAP2, MYO1H, SLC8A2, IFT27, PKD2L2, MYOZ3, RHOF, UTP15, SDHAF2, CYP4F3, RSPO2, RAB39A, TIMM44, TOMM40L, MRPL39, BCLAF3, TLR1, PPOX, GOLGA8B, PMFBP1, DCAKD, CHMP1A, HVCN1, GNB3, COX8C, UGT2B7, ITLN1, ACOT1, ST3GAL4, SEC14L1, MRPS6, NOP16, DHX32, CXCL16, ELMO3, CORO7, DBN1, LRRC49, DOCK4, VPS35L, SFXN3, SLC25A52, PDSS1, H2AZ2, HEBP1, NKIRAS2, RGPD1, EPB41, ACTBL2, SELENOI, MRPL49, SPATA18, ARMC1, SYNGR1, SYT5, DEPP1, USH1G, COBLL1, VILL, MCU, RPP25, SLC30A3, RGPD4, SYPL1, ACER3, RAPGEF1, RAB4B, NCALD, WIPF3, NRAP, ELOVL1, OCIAD2, NUDT16L1, STARD5, RPS28, ZDHHC9, NOC4L, MRPL34, NUBP2, COG8, CDY1, WDHD1, SNTB1, RPS11, NEBL, CD48, ATP8B2, TUBA3E, FGD5, RAB2A, ACOX3, RAB30, SNTA1, NAV1, TOMM20, SPAG4, LYRM4, GBF1, PRR22, DTNB, RAB1B, OSBPL1A, RPL17, MAP1B, PLA2G12A, DYNC2H1, HIKESHI, MRPS16, CHCHD3, TMOD2, CCDC92, LUZP1, UROS, SOX15, CALU, CAVIN2, TRIR, YIPF4, SREK1, COXFA4L3, PPM1K, SRD5A3, GMPPA, NT5DC3, ECHDC2, STX1B, SPRY1, DRP2, RAB11FIP1, TMEM268, ZNF607, SEL1L2, RAB26, SPRYD4, GTPBP2, PPP1R18, TFF3, COX7A2L, PALLD, UGT2B15, APOM, PIGY, SYT7, ACTR1B, RAB40B, CXADR, CYB5R2, HNRNPD, STAU1, FKRP, EXPH5, ODAD3, GTPBP3, VAPB, SEPTIN8, SMAP1, RPS24, MICOS13, APOLD1, MICALL2, PITPNM3, PNPLA8, ATP8B1, SYT4, KPNA4, ALG5, CYP26B1, VMP1, DNAI1, MOGAT2, HHIPL2, STX5, SYTL4, CSKMT, PI15, LPGAT1, RIC3, ATP6V0A1, PLCH2, PEX14, XPO7, KPTN, RUSF1, GLRX5, APOL3, NAA50, STAR, GULP1, STXBP5L, MCM10, HCLS1, GPAA1, KRT2, XYLT1, MALL, AS3MT, TCN2, RHOT1, AKAP17A, ARFGAP1, PRF1, DHX15, ZDHHC16, MCF2L, CDKAL1, LDAH, PNPLA4, SERPINF2, DSG4, ALKBH4, CCDC93, STRAP, IQSEC3, OGFOD3, RPL18A, SDC4, GOSR2, PLIN4, TLDC2, PET100, HMMR, MVP, ATAD1, RER1, PLIN1, LPCAT1, NDUFB11, RASEF, PALM, CAPZA3, PAG1, WRAP53, RAB3D, ACSBG2, SNUPN, HPDL, MGARP, RPS13, RSAD1, TNNI1, VAMP8, NDUFAF4, COQ10A, BAIAP3, THY1, COX11, RIN3, TCAIM, NUP88, PP2D1, SPRR1B, ARL11, C1orf21, PACS1, RAB9B, SLC25A38, SNTG1, CTTNBP2, DUS1L, HACL1, SRP14, SYBU, ARFGEF3, TRAPPC2L, CPNE3, SQOR, HSD17B14, RPL31, DOCK10, MTERF2, GNA14, FOXRED2, RIPOR2, ELMO2, QRSL1, KLC4, NECAB3, MICAL1, FRMPD3, MRPS30, SYNJ1, CYP20A1, TMT1A, RASAL2, SUPT4H1, GOLGA8O, TLN2, ERAL1, TACO1, DGAT2, RSPO3, NHERF1, FAHD1, SLC35B4, MAVS, CHRD, PSD4, MRPS17, SNX9, APOL6, TAPBP, DNAH1, RAB35, PSD2, PHTF2, UGT1A10, RAB25, MRPL12, S1PR2, FREM3, SOX9, CALB1, MMGT1, RAN, CADPS, BFSP1, UGT2B17, SLC25A35, ADARB2, STX8, POPDC1, COA4, SCUBE2, ATXN2, ITPRIP, POGLUT1, JPH4, WDR20, NDUFAF3, EIF3M, F11R, TOMM70, RAB39B, MYL3, SLC25A46, OSBPL2, VPS51, SFT2D1, PRELID2, UGT2B10, RALGAPA1, TTR, TPGS2, SLC35E1, JPH2, DYNC1I2, FASTKD1, VGF, RPL3L, MRPL16, TMX3, NET1, PRAM1, MAT2B, SEH1L, KRT17, SULT1A3, VWA8, INTS6, SH3D19, TMED1, CEP89, CRY1, DENND1A, KRT16, MRPS34, LYG2, MICAL3, CMPK2, GPR85, GOLGA8H, SEC61A2, CSMD1, RBP5, EVL, PPA2, RASGRP2, ZBED5, FAM162A, VCL, ISCA2, ECHDC1, DERL2, RPS26, YRDC, ECSIT, AGPAT5, BCAP29, NGLY1, GJB2, MTRFR, HDHD2, MYH8, KIF26A, TMEM132A, ERP27, DGAT1, MRPL53, PEMT, TPST2, GPRC5B, AZI2, ABHD11, CDC42EP3, CASQ2, SGIP1, SNRPD2, CADPS2, ARHGEF9, TSG101, SYT3, KRT76, WDFY1, RPL37A, RRP15, C8orf82, ALG8, GKN1, CYBA, MIEF1, NDUFAF7, TTPA, ARHGAP5, ANO10, DCAF5, MTHFD1L, SLITRK2, STON2, AKR7A2, CREB3L3, RINL, TIMM22, LIN7C, MCRIP2, RAI14, UNC13C, CHCHD5, EIF2B2, MYL4, HDDC2, MRPL14, RAB6C, SP3, OXSM, FARP1, SYNPO, GNG4, SYNE2, FSCN1, WASF2, GRAMD4, FASTKD2, TNR, MRPS18A, C15orf61, DNAJC25-GNG10, PARVB, MYL10, BFSP2, PRL, ITGA3, LAYN, PLBD1, SPTA1, PRELID3A, JPH1, CLIC1, CXXC4, SEMA4F, SLC25A48, EXOC2, DOC2B, ARHGEF11, MICU2, ARHGAP10, TMSB4Y, STX11, IMMT, RAD51C, RPS23, PID1, SLC25A42, EPB41L4A, CGN, TPM1, NEXN, SFT2D2, SPAG9, ACOT9, SFXN4, GARIN6, TBC1D10B, ACOX2, GOLGA8T, RAB27A, ASAP2, RUBCN, ING3, KRAS, SNX4, SMG8, SLC27A6, EVPL, TEFM, PKP2, MACROD1, HIP1R, SH3BP5, ARHGAP1, BANF1, FAM3B, TRMT1, FASTKD3, ARFGAP2, FRMD1, ZSCAN20, SLC35C1, MRPL50, ISOC2, LYRM1, NUBP1, TMEM91, DNAH7, PUS3, MRPL57, MYO9A, ATXN7, RAB33A, THEM5, LAMTOR1, RTN4IP1, NUP42, CAPZA2, RAB15, UGT1A1, SNRPD3, KRT24, PFN3, DYNLRB1, AHI1, COQ2, MYOZ1, PLPPR4, ATP5MGL, PCBD2, CRLS1, PTGR3, ACTL7A, DSC3, ATP13A3, ABCD3, PRELID3B, EPB42, CYP39A1, ARID4A, ARHGEF28, MIEF2, DNAH6, UPK3A, FERMT3, RERG, SARM1, TLE4, TMEM186, EDF1, COG1, ACAP1, ITGB4, RPL28, SCCPDH, RIN2, EXOC6, KRTAP6-2, RPL24, RHOT2, RAB36, MCCD1, MECR, LETMD1, PTGFRN, AP1S2, MMADHC, OPHN1, DCTN6, MCOLN2, ANKFY1, PRDM10, ZC3H15, CAV3, RGPD6, SNAP29, DOCK5, FAM20B, SLC39A10, HGS, MT1X, PIGR, DNAH17, MCOLN3, TOMM20L, MYBPH, CD302, YBX1, EXOG, RPS8, MRPL2, SPIRE1, EPB41L2, ADO, TNPO1, RBP4, P2RY13, TSPOAP1, COX14, TMEM117, ATP10D, RND1, RPS10, SLC39A7, OPCML, PTCD1, DMGDH, SHROOM4, GREB1, PIGB, NAA15, MTG1, ARHGAP21, HMGN5, CORO1C, FIS1, PYY, SDR42E1, EMC6, NUBPL, HNRNPA2B1, RANGRF, ELMOD1, SLC25A30, RPS7, LIPG, ATL2, LETM2, SDR16C5, RCN2, FBLIM1, TUBG2, POMT2, MYL2, ZBTB9, RIT1, MRPL36, SULT1A2, MRPS10, CDS2, RAB34, FAR1, PIF1, MRPL42, ACTRT1, LAX1, SVOP, MYH15, WDR19, SPG21, SDF4, MRPL44, YKT6, NCLN, DOC2A, APMAP, SNPH, DBT, SEC16B, SPRYD7, PIGX, FRMPD1, CTPS2, TEX264, FHOD3, MRPL10, L3MBTL3, PBXIP1, CAPZA1, ARL14, CDC42EP4, NAPRT, MSMO1, SLC25A19, MRPL20, MTX3, PMM2, UQCC1, SYNPR, STOML1, TTLL3, TMEM50B, MRPL30, ASPHD2, POGLUT2, COQ4, STIM2, SEC22A, SPAST, SMIM5, PACRG, NUDT4, KPNA1, RCOR3, MTPAP, BARX2, LIMA1, MALSU1, CTNNAL1, TDRKH, PORCN, RPL18, CRACR2A, VASP, ZFYVE1, AFG1L, RERE, RAB28, NT5C3A, CSTF3, NUDT12, NIPSNAP3A, SARDH, PRUNE1, POM121, MRPL4, GOLGA6A, ARRB1, TEX9, SLC25A24, RABL2A, CBX7, LPAR2, LIPN, KANK2, BPIFA1, CMC1, NKD2, SYN3, METTL17, MYPN, MRM2, SLC25A39, ATCAY, MARCKSL1, AOX1, GRIPAP1, NUDT8, ARHGAP39, MRPL38, STARD9, EMC8, TOMM34, RAB14, COX20, EPS15L1, RAB44, NOG, ARHGAP8, ARHGEF38, GOLGA6D, EFHD1, LDHD, FUNDC2, SKIC3, SEPTIN14, RAB18, SH3GLB2, SLC25A45, MICOS10, MYADML2, CLINT1, NVL, ARHGAP17, NIPSNAP2, PDSS2, TMCO1, KIF18B, PDLIM1, SMPD3, RABL2B, KRT13, CERS5, SMTN, TAS2R16, BDH2, RPP14, MRC2, MRPL27, POMGNT2, SDHAF4, CORO1B, RAB37, RAP1GAP, FNBP1L, STING1, RAB12, PUM3, UTP23, SURF1, APOL2, FASTKD5, DDRGK1, AMPH, MRAP2, STAB2, KRT15, PRR5-ARHGAP8, BLOC1S5, ALG9, MRPS18C, LGALS13, POLQ, TM2D2, CNIH1, ARHGEF16, SCG2, SNTG2, TRMT10C, DYNLRB2, MRM3, ASMTL, MCEE, XAF1, EEFSEC, IPO13, RAB23, KIFC2, PMEPA1, ANP32A, NUDT6, KIF12, MICU1, TMBIM6, DHX37, SGCG, JMJD7-PLA2G4B, SCD, DAZAP1, ANOS1, DHTKD1, CHCHD6, MTX1, GOLGA8M, RPL35A, PRPH, ISCA1, GRID2IP, RERGL, RGPD3, NUP37, EMC3, DIRAS2, TNKS, CHGB, GFPT2, BAALC, ARHGEF17, STARD3NL, WASHC5, ALG13, SEMA6A, SGCD, OXR1, DDT, RDH16, ARL5C, ARHGAP44, VAMP3, MRPL52, HEMK1, RGL1, RAB38, MLC1, RAB10, PIGV, ZDHHC4, PKP4, FABP9, TM4SF1, CPOX, ERI1, BCKDHA, RRAGB, NDUFAF5, TRAK2, NPHP1, PLP2, PPAN, POLR1G, GOLGA6B, ABCA8, ACTC1, RRAGC, CREB3L1, CLCA1, RAB40A, GCG, XPR1, GPAM, SC5D, FATE1, SLC25A31, RAB27B, HOGA1, GATB, INSIG2, MYO1B, TUBAL3, SYT1, NELFE, MCUR1, C5orf63, RGS3, TRAK1, ARVCF, CMC4, COLGALT1, KMO, RAB3C, RMND1, TXN2, ACOXL, TNNT3, RAP1GAP2, MRPL23, SLC25A27, DRC4, RAB11B, WDR44, ZNF502, DNAI2, CRYM, DHX30, CGNL1, HEY2, ADD3, CERS4, RALGPS1, TATDN3, RGL3, CYP3A43, RPS27L, PLTP, ORMDL1, RPL14, SUMF1, FAR2, PRORP, NDUFAF6, TRAPPC11, KIF26B, OGDHL, ACBD5, MRPL33, NUP160, ACTG2, RND2, FMN2, RPL32, YWHAG, RGPD2, N4BP3, RPS29, CLIP1, SLC25A11, NAA11, PKP3, RARRES2, GCKR, COA6, GTPBP8, STXBP2, UBIAD1, LSP1, G3BP2, PHYHIPL, PDILT, MICALL1, UGT1A4, ABCF2, CNNM4, LAT2, NUP107, SFXN1, MRPL17, RPL5, RHOV, PLD6, TECR, MYOT, ICE1, TNNT1, TFB2M, FAM241B, MRPS27, MTRES1, PPP1R17, WNT8A, ELMOD3, CLEC2L, KRT3, EFR3A, KRT6C, ACTN4, KRT6B, MPC1, SYNM, MLXIP, TLCD3B, SNTB2, LDB3, DSP, SNX2, STON1, ODAD2, ALKBH1, BPIFB1, DCTN5, CDY2A, SHROOM3, WASF1, LRRC8B, ARHGEF3, CBR4, PAM16, GET4, VCX3A, FGD4, DDX19A, SPRING1, PCBP2, WIPF2, VPS28, MTDH, DYNLT3, CYTH1, GPHRA, COX17, ITM2B, PEX7, CPNE4, AKR1B15, CHD6, KRT27, NUDT13, KRT32, OXA1L, ATP1A2, ATP7B, ARHGEF1, SPRR2G, TSEN34, MICAL2, COX7B2, MRPL11, PTRH1, RPS15A, GJA9, UQCC2, SOX4, UGT1A7, TBC1D8B, MRPS33, ETHE1, RGS12, ACBD3, MRPS7, SLC27A1, FAM20C, TOMM6, RGPD8, NCOA7, JAGN1, EPS8L2, HSD3B7, KRTAP9-3, COA5, PEX13, TXNRD3, BOLA1, CHDH, APOO, ATAD3B, SLC7A10, PGS1, IQSEC1, LRP11, TIMM50, STX17, SDHAF1, RALB, QTRT1, KGD4, MGME1, SLC25A43, ABCF1, RAB3B, TMEM41A, ADA2, ANK2, HKDC1, NPHP4, CRY2, APOBEC3G, NUP50, PRXL2A, GALNT11, BRI3BP, TFCP2L1, DPM1, ZMIZ2, PAQR8, COMMD10, EXOC4, LAMB2, RASGRP3, GIMAP5, PDLIM3, MTARC2, TRPC4, RALA, DNAH12, GPR107, MCF2L2, TMED5, PRY2, CHCHD2, WASHC3, C15orf62, SLC25A14, ABR, RAB2B, RAPH1, RAB3A, TMOD4, MYBPC1, PLEKHA3, SCP2, GPRC5C, ARHGAP32, SEC14L5, TMEM160, SYTL5, FGD6, GFM1, ADTRP, SLC71A1, MARF1, MYL5, MTX2, TBC1D10C, SLC26A5, BLID, ST8SIA3, PIGT, CYP27A1, LETM1, RMDN1, ATP5MK, ARV1, AIF1L, TAPBPL, GHITM, UCP2, PTGES2, ESRP2, PLA1A, MLPH, OLFM4, LRRC10, RASL10A, ARL6IP5, TEKT5, TOMM5, CTU2, ELOVL3, RRBP1, RAB11A, IST1, ALG11, COX4I2, KIAA0319L, PYURF, AP4M1, RAB9A, POMT1, CISD2, GNG5, TIMM17B, NIT1, DDHD1, STXBP1, OXLD1, BICD2, SPTBN4, ULBP1, MRPS15, GDE1, FSCN3, RPL7A, SEMG2, MRPS24, GOLGA8Q, ERGIC3, RCN1, TDRD6, ANGPTL6, RPL10A, TTLL1, MPIG6B, TAFAZZIN, RPS2, NICN1, SLC8B1, ATP5IF1, IFT22, PITPNM1, CYP2W1, PRDX3, TAGLN2, KIF19, TMEM70, PLS1, LRRC26, GPR31, ALDH8A1, ARHGEF4, SLC25A37, SFXN2, CYTH4, SLC39A4, ATP5MJ, UMOD, ACTRT3, VAMP7, TUT7, TMED2, MTERF3, ILF3, ADIPOR1, TEX101, RAB6A, TMOD1, SCAMP1, KIF9, MRPL40, TMED4, CDYL, CFAP251, MTHFD2L, CFAP45, AGO2, TM7SF2, GORASP1, COQ5, SH3BGRL, RAB17, SLC27A3, CLNS1A, PAF1, COX7A2, CDC42EP1, TMCO6, VAV2, PIEZO1, LIN28B, AIM2, HSDL2, COTL1, BLOC1S1, CDC42EP5, ACSF2, MRPS12, HINT2, RIMS3, EFHD2, UPK3B, MRAS, CAP1, KIF16B, ERGIC2, RAB31, CASQ1, FARP2, TMEM65, PNO1, CYFIP2, KY, GFM2, RASA2, SLIRP, EMC4, C8B, DICER1, SDR9C7, MEMO1, MRPL37, SLC25A34, FRMD3, SERAC1, RANBP3L, MRPL15, CHPF2, NME2, NDUFAF1, RPL30, REXO2, MRPL28, RAB42, MRPS5, MRPL35, ALKBH7, NCK2, REEP5, GDPD2, RPS9, SLC25A44, ARRB2, ENKD1, ARL17A, ANP32E, SLC61A1, RTP4, EPB41L1, MRAP, AAAS, ALG1, NOL7, ELMOD2, TOMM22, EBPL, RHBDD1, CYP4F11, KRT33B, SH3GL3, MYL11, MRPL21, MOBP, ADGRV1, TBC1D10A, PDLIM2, SCARA5, PDE6B, THG1L, PLEKHA2, DIMT1, HINT3, BRD8, MRPL13, MIX23, KRT14, SNX27, ADIPOQ, AUH, TAMM41, FDFT1, NPHS2, ARID4B, CPNE1, PAQR5, SLC25A26, STAP1, LRRN3, SLC5A3, CHCHD7, PIGL, ACTN1, VARS2, ABHD8, GPR68, CPED1, SLC17A6, CLDN8, BRK1, DAZAP2, NXT1, KRT31, DHX29, RPS20, DPYSL2, EMC9, RPS12, GDF3, MXD1, RUMY1, COX10, SRP68, SLC7A13, GLT8D1, YIF1B, HEBP2, FGD3, GOLGA6C, TIMM17A, GSTT2B, RARS1, SULF2, GOLGA8G, PPL, RIPOR3, CERCAM, TRIOBP, MTHFS, PGAP1, NXF1, RPL27, EBAG9, ACTL8, D2HGDH, FAM20A, CHCHD1, GUF1, CCDC191, STXBP3, NXNL1, SLC27A2, LMOD1, LACTB, RGPD5, MTIF3, C6, GRTP1, ERAS, SPATA19, XPO6, SLC17A7, RAP1B, CRIPT, SCD5, MRPS23, KRT34, CHMP2B, POLDIP2, MRPL1, RPS5, AP5M1, SPATA6, FRMD4B, NHP2, SELENOT, GNB1L, SYNPO2L, BTAF1, TIMM21, CBX2, ERC2, FHL3, MEGF10, TRMU, NCBP3, RAB8B, RBMXL1, MRRF, AGPS, RAB33B, FAHD2A, POTEF, SLC25A47, MRPS14, MYBPC2, ASXL2, GGA2, RBBP7, SCARA3, TRAPPC10, C1QBP, NME9, IL17RD, RYR2, TNPO3, MPST, ZBTB3, IRGM, SPTB, IQCE, KRT20, PKD2L1, HAP1, GBA2, PEX26, TMEM14C, MTO1, KRT37, DNLZ, LMBR1L, SNCB, PUS1, CYP4F22, RARS2, NUP43, C8A, DDX28, NDUFAF8, NDFIP2, ACTRT2, SPAG6, ARHGEF15, RPL12, SYT16, GLOD4, RHBG, RPL34, HACD3, DPM2, MRPL32, PIGZ, DUS2, MAN2A2, SELENOP, LIN7B, CES2, ANGPTL4, GOLGA8S, SYT8, ADIPOR2, OLAH, CYB5R4, XPO1, EMC7, KIF13B, NLRX1, LRRC24, DNAH3, ARHGEF19, RAB6B, COPZ2, SLC35B1, CACFD1, CSGALNACT1, MYO5A, GRB7, NRN1, SIRT7, TMEM11, RESP18, MRPL48, UGT2A3, TTC19, TPM2, C1GALT1, B3GALT1, WDR1, FSCN2, RPS21, SLC38A10, DNALI1, COL14A1, RNASET2, GPC1, FMN1, SLC25A1, TDO2, NKIRAS1, TRMT61B, PRODH2, CDH12, MFF, ELOVL7, CNTLN, RTN1, MRPL58, KIF21B, PDYN, CXCL1, ABHD6, CHMP1B, MYL1, APOBR, RTN2, SYTL3, OSGEPL1, MID1IP1, COQ3, MYOM2, GOLGA8R, RPLP0, MPV17L2, THNSL2, ARAP3, KRT9, RIC1, DISP1, DPM3, SV2B, CALD1, DOP1B, ENAH, STAM, UPK2, YBEY, SMARCE1, MRPL43, CDV3, NUP188, MRPL22, GPSM3, COX6B2, EMC1, TBC1D13, REEP2, PNLIPRP1, RPH3AL, EMC2, SLC30A9, TWNK, STARD7, RAB7A, POLG2, PHAF1, SLC4A1, SLC4A10, NRCAM, RGL2, RIC8B, MBD3, CALCOCO1, VOPP1, INA, CBY2, MAN1C1, COX16, KIF17, EED, MYL9, MRPL55
